Paper: PMC11466741
Gene lists read by software from the paper's tables and supplementary files (Rummagene). Names were converted to human gene symbols, whatever the organism studied; row order is not kept.

Column: jast-66-5-905.nxml-Table_1-Gene
Genes (11): BCL2L1 BMP15 CASP3 CDX2 FAS GAPDH GDF9 MOS NANOG POU5F1 SOX2
